Paper: PMC6467367 (part 1 of 3)
Source: Rummagene, which extracts columns of genes from supplementary tables. Genes are given as human symbols even where the study used another organism, and not in the table's order.

Column: pgen.1007739.s037.xls-Table_S15-Unnamed_1
Caption: MetaXcan gene-level results for hypothalamus in European-Americans.Lead results (p < 0.05) are shown. Note that Ensembl IDs obtained from MetaXcan are occasionally unavailable.(XLS)  Click here for additional data file
Genes (184): AAMDC ADCK2 ADCY5 ADPRS ALDH1L1 ALKAL1 ANAPC7 ANGPTL6 ANKRD17 ANKRD27 AP1G2 APBA2 ARL16 ATL2 BDH2 BGLAP C11orf24 C1GALT1 C1QBP C1orf50 C4A CATSPERZ CDK4 CEBPA CHI3L1 CHRNE CLEC2D CLIC5 COA6 COG6 COL28A1 COX17 CRNN DHRS7 DOCK10 DRC8 DUSP2 EARS2 EEF1AKMT2 EEF1AKMT3 EIF2A EIF4G2 EMID1 ERBB2 ERV3-1 FAM228B FAM47E FANCC FFAR3 FILIP1 FLG2 FMC1 FOSL1 FTSJ3 GEM GIMAP8 GMCL1 GNLY GORASP1 GPR162 GPR21 GSE1 GSTO2 HAX1 HBS1L HEMK1 HESX1 HIBCH HLA-DPB1 HMX3 HPS4 IER3IP1 IFIT1 IFNA2 IL18R1 IL33R INPP1 INTS12 ITGA2 ITIH4 ITPKA JAK3 JKAMP KRI1 LARS2 LENG8 LHB LIAT1 LIN52 LRMDA LRPPRC LY6G5C LYSMD4 MANF MARVELD2 MDK MGAM MITF MOCOS MORN4 MYL7 NDE1 NDUFA6 NIBAN1 NPRL3 NUDT19 P2RX6 P2RY6 PABPN1 PDCD5 PEMT PEX11A PGGHG PLEKHF1 PPA1 PPP1R35 PRELID1 PRPH2 PVRIG RABL2A RBM26 RBMXL1 REG3A RELB RESF1 RNF123 RPA2 RPL23A RPP25L SATB2 SCAND3 SCG3 SDK1 SH2D7 SHBG SLC22A4 SLC25A15 SLC25A32 SLFN5 SMIM19 SNCB SNF8 SNRNP27 SNX1 SNX31 SPRR2D STAG3 STX17 SUMO3 SYCE3 SYMPK TAF1C TAOK3 TAP1 TCIM TEDC2 TEX9 TMEM254 TNNI1 TOP3A TRAK1 TRMT44 TRMT61B TTC32 TUBAL3 TUT4 UTP18 VSIR WARS2 WDR3 WDR41 WFIKKN1 XAB2 XRCC1 ZC3H12D ZFAND5 ZNF251 ZNF337 ZNF544 ZNF561 ZNF568 ZNF671 ZNF678 ZSCAN31

Column: pgen.1007739.s037.xls-Table_S15-Unnamed_2
Genes (188): AAMDC ADCK2 ADCY5 ADPRS ALDH1L1 ALKAL1 ANAPC7 ANGPTL6 ANKRD17 ANKRD27 AP1G2 APBA2 ARL16 ATL2 BDH2 BGLAP C11orf24 C1GALT1 C1QBP C1orf50 C4A CATSPERZ CDK4 CEBPA CHI3L1 CHRNE CLEC2D CLIC5 COA6 COG6 COL28A1 COX17 CRNN DHRS11 DHRS7 DOCK10 DRC8 DUSP2 EARS2 EEF1AKMT2 EEF1AKMT3 EIF2A EIF4G2 EMID1 ERBB2 ERV3-1 FAM228B FAM47E FANCC FFAR3 FILIP1 FLG2 FOSL1 FOXD4L6 FTSJ3 GEM GIMAP8 GMCL1 GNLY GORASP1 GPR162 GPR21 GSE1 GSTO2 GSTT1 HAX1 HBS1L HEMK1 HESX1 HIBCH HLA-DPB1 HMX3 HPS4 IER3IP1 IFIT1 IFNA2 IL18R1 IL33R INPP1 INTS12 ITGA2 ITIH4 ITPKA JAK3 JKAMP KRI1 LARS2 LENG8 LHB LIAT1 LIN52 LRMDA LRPPRC LY6G5C LYSMD4 MANF MARVELD2 MDK MGAM MITF MOCOS MORN4 MYL7 NDE1 NDUFA6 NIBAN1 NPRL3 NUDT19 P2RX6 P2RY6 PABPN1 PDCD5 PEMT PEX11A PGGHG PIP4K2B PLEKHF1 PPA1 PPP1R35 PRELID1 PRPH2 PVRIG RABL2A RBM26 RBMXL1 REG3A RELB RESF1 RNF123 RPA2 RPL23A RPP25L SATB2 SCAND3 SCG3 SDK1 SH2D7 SHBG SLC22A4 SLC25A15 SLC25A32 SLFN5 SMIM19 SNCB SNF8 SNRNP27 SNX1 SNX31 SPRR2D STAG3 STX17 SUMO3 SYCE3 SYMPK TAF1C TAOK3 TAP1 TCIM TEDC2 TEX9 TMEM254 TNNI1 TOP3A TRAK1 TRMT44 TRMT61B TTC32 TUBAL3 TUT4 UTP18 VSIR WARS2 WDR3 WDR41 WFIKKN1 XAB2 XRCC1 ZC3H12D ZFAND5 ZNF117 ZNF251 ZNF337 ZNF544 ZNF561 ZNF568 ZNF671 ZNF678 ZSCAN31

Column: pgen.1007739.s041.xls-Table_S19-Unnamed_1
Caption: S13–**S19**  MetaXcan gene-level results for DGN whole blood in European-Americans.Lead results (p < 0.05) are shown. Note that Ensembl IDs obtained from MetaXcan are occasionally unavailable.(XLS)  Click here for additional data file
Genes (1482): A4GALT AAGAB AASDH ABCB8 ABCB9 ABCC2 ABCD2 ABCF2 ABHD10 ABHD12B ABHD13 ABHD8 ABTB1 ACAD8 ACHE ACSM3 ACTB ACTR1B ACYP2 ADA ADAM11 ADAM15 ADAM22 ADAP1 ADCY3 ADCY5 ADGRA2 ADISSP ADM ADRA2A AEBP1 AGER AGK AGO1 AGTPBP1 AGTRAP AHSA1 AIMP1 AK4 AKAP10 AKAP13 AKR1A1 AKR1C1 AKR1C2 ALAS1 ALDH18A1 ALDH1B1 ALDH3A2 ALDH6A1 ALDH8A1 ALG8 ALKBH4 AMDHD2 AMFR AMH ANAPC13 ANGEL1 ANK1 ANKH ANKMY2 ANKRD36 ANKRD42 ANKRD46 ANKRD53 ANKS3 ANKS6 ANO5 ANP32A ANP32E ANXA2 ANXA6 AOAH AP1G2 AP3B2 AP3S2 APBA1 APBB1 APBB2 APC2 APEH APEX1 APH1A APOBEC2 APOBEC3A APRT ARAP1 ARF6 ARFGAP2 ARFIP2 ARHGAP26 ARHGAP30 ARHGEF37 ARK2N ARL15 ARL16 ARL6IP4 ARLN ARMC1 ARPC5 ARPIN ARVCF ASB14 ASB7 ASCC2 ATAD3B ATAT1 ATF7IP2 ATG10 ATG12 ATG2A ATG4B ATIC ATL3 ATOH8 ATP13A2 ATP2A3 ATP5MC3 ATP6V1E2 ATP6V1G2 ATP8B2 ATXN3 AVIL AVPR1A AZI2 B4GALT3 BAALC BACE1 BAG1 BAG2 BAG4 BAHCC1 BCKDK BCL7A BCL9 BIK BIN1 BLOC1S1 BLOC1S2 BLTP3B BMAL2 BMPR1A BNIP3L BNIPL BPHL BPI BPNT2 BRCA1 BRD3 BRSK1 BRSK2 BTBD18 BTLA BTN1A1 BTN2A2 BTNL3 BTNL8 BTNL9 BTRC C14orf93 C17orf107 C19orf25 C1GALT1 C1orf115 C1orf216 C1orf226 C1orf50 C2CD4D C3orf62 C8orf58 CA14 CA6 CAB39 CACHD1 CACNA1C CACUL1 CADM1 CALCRL CALML4 CAMTA1 CAMTA2 CANT1 CAPN12 CAPN14 CAPZB CASP2 CASP4 CASP8 CASP9 CASZ1 CBX2 CBX3 CCDC102A CCDC125 CCDC126 CCDC134 CCDC141 CCDC18 CCDC191 CCDC47 CCDC57 CCDC6 CCDC61 CCDC69 CCNE1 CCNF CCNI2 CCNL1 CCNP CCR2 CCR3 CCR9 CCSAP CCZ1 CD109 CD163 CD163L1 CD22 CD300LF CD3E CD68 CDC42BPG CDC7 CDH13 CDK19 CDKN2D CDKN3 CDON CDRT15 CDS1 CDYL2 CEBPD CECR2 CELF2 CEMP1 CENPB CENPC CENPF CENPW CENPX CEP76 CEP78 CES4A CFAP68 CFD CFL1 CGN CHCHD5 CHD5 CHGA CHID1 CHRAC1 CHRM5 CHRNA2 CHRNE CHST12 CHTF18 CIAPIN1 CIB2 CIDEB CIITA CIPC CISH CLEC3B CLEC4D CLEC4F CLEC5A CLN6 CLPB CLSPN CLSTN1 CMTM8 CMYA5 CNDP2 CNGA1 CNN2 CNTD1 CNTNAP1 COA6 COL8A2 COMMD10 COMMD2 COMMD3 COPB1 COPG2 COPS3 COPS6 COPS7A COQ10A COQ3 COQ6 COQ8B CORIN CORT CPEB3 CPLANE1 CPLX2 CPNE7 CPVL CREB1 CREB3 CREB3L3 CRIP2 CRIPT CROCC CRPPA CRYL1 CSF3R CSGALNACT1 CSNK1G2 CSRNP1 CSTA CTF1 CTH CTNNAL1 CTSB CTSD CTSS CUL4A CWF19L1 CXCL3 CXCR1 CYB5B CYB5D2 CYB5R5 CYP21A2 CYP27B1 CYP2R1 CYP4F12 CYTH3 CYTL1 DACT3 DARS2 DBF4B DBH DCHS1 DDHD2 DDOST DDX31 DDX42 DDX5 DDX59 DEDD DENND1A DEPDC5 DES DESI1 DGAT1 DGKA DHDH DHFR2 DHRS1 DHRS13 DHRS7B DISP1 DLG4 DLK1 DLL1 DMKN DMRTC2 DNAAF9 DNAJA1 DNAJC27 DNAJC5 DNASE1L2 DND1 DNPH1 DOCK2 DOCK3 DPM3 DPP9 DPY19L2 DPYD DRAM1 DRC8 DRG1 DTX3 DUS3L DUSP12 DUSP23 DYNC1I1 DYNC1LI1 E2F5 E2F6 EARS2 EBI3 EDEM1 EDN1 EEF2KMT EEPD1 EFCAB12 EHD4 EHF EI24 EID1 EID2 EID2B EIF2A EIF3H EIF4A1 EIF4B EIF4E EIF4E3 ELFN2 ELOVL1 ELOVL3 ELOVL5 ELP1 EMC10 ENHO ENPP3 ENTPD4 EP300 EPB41L4A EPHX4 EPO EPS15L1 EPS8L2 ERAL1 ERCC4 ESD ESF1 ETNK1 ETNK2 EXOC3 EXOC6 EXOC8 EXOSC10 FADS1 FAHD2B FAM133B FAM161B FAM171A1 FAM193A FAM221B FAM222B FAM228A FAM89B FAM90A1 FANCG FARP1 FASLG FASN FBP1 FBXO11 FBXO24 FBXO25 FBXO30 FBXO44 FCER1G FCGR1A FCGR2A FCGR3A FCGR3B FCRLA FDX1 FDX2 FDXACB1 FGFR1 FHDC1 FHIP2A FHOD3 FKBP15 FKBP5 FKRP FMC1 FMNL2 FMO5 FOXJ1 FOXO3 FOXP1 FRY FSCN3 FTSJ3 FUBP3 FURIN FUT8 FXYD5 FXYD6 FZD1 FZD7 G0S2 GAL3ST4 GALNT11 GALNT2 GBE1 GCC2 GCHFR GCLC GCNT4 GCSAM GDAP1 GDF9 GET4 GFI1 GFM2 GFPT2 GID4 GIT2 GJB6 GLB1 GLB1L GLOD4 GLT8D1 GLYCTK GM2A GMCL1 GMPS GNA15 GNAI3 GNAO1 GNAQ GNB5 GNG8 GNL3 GOLGA4 GOLGA8A GORAB GPBP1L1 GPC1 GPR137 GPR146 GPR161 GPR55 GPR65 GPR85 GPRC5C GRB14 GRK7 GRM2 GSDMA GSDMB GSK3B GSTCD GSTO2 GTF3C4 GTPBP3 GYPC GZF1 GZMM H2AX H2BC15 HACD2 HARS2 HAVCR1 HAX1 HBG2 HBQ1 HDAC5 HDLBP HERC1 HERC3 HERC4 HERC5 HEXB HIBCH HIC2 HINT1 HIPK1 HIVEP2 HK1 HK2 HLA-C HLA-DQA1 HLF HM13 HMBS HMOX2 HOMER3 HPD HSBP1 HSBP1L1 HSDL1 HSP90B1 HSPB1 HSPD1 HTR3A HTRA3 HVCN1 IARS1 ICAM1 ICAM4 ID1 IDI1 IFI30 IFIT1 IFIT5 IFT140 IGF2BP3 IHO1 IK IKBIP IL10RB IL18RAP IL1RN IL31RA IL4 IL40 IL7R INCA1 ING3 INPP1 INTS12 INTS15 IQCH IRAK1BP1 IRAK3 IRF9 ITGA6 ITGB4 ITGB8 ITIH4 ITPR3 ITSN2 JAK1 JKAMP JMJD1C KBTBD8 KCNA6 KCNC3 KCNG2 KCNIP4 KCNK6 KCNN3 KCNN4 KCTD5 KDM1A KDM3A KDM4A KDM4B KHNYN KIAA0586 KIF1C KIF3A KIFC1 KLF2 KLHDC2 KLHDC7A KLHL12 KLHL25 KLHL27 KLHL7 KLK14 KMT5A KNDC1 KPNA1 KRT73 KRT74 KRTAP5-1 LAG3 LAPTM5 LARGE1 LAT LBR LDHD LDLRAD2 LIAT1 LIN52 LIPT2 LIX1 LLGL2 LMBRD2 LMLN LMNA LMTK3 LONP1 LONRF1 LOXL2 LPAR3 LPCAT4 LRCH1 LRP12 LRP6 LRPPRC LRRC2 LRRC37A LRRC56 LRRN1 LRRN3 LSM14B LSM7 LSP1 LTA LTBP3 LTC4S LY6G5C LYPD3 LYRM4 LYRM7 LYRM9 LYSMD1 LYSMD2 LYSMD4 M1AP MAD2L2 MAGI2 MAK MAP1B MAP2K1 MAP3K4 MAP3K9 MAPK9 MAPKAPK2 MAPKAPK3 MARCHF9 MARCO MARF1 MASP2 MAST3 MAVS MBOAT2 MBP MBTPS1 MC1R MCOLN2 ME1 ME2 MED16 MED17 MED27 MED8 METAP1D METTL1 METTL14 METTL4 METTL6 MFAP3 MFHAS1 MFSD6L MGAT4A MICA MIDEAS MINK1 MKKS MLLT10 MLYCD MMRN2 MOCS2 MORN1 MOSPD3 MPHOSPH10 MPHOSPH6 MPZ MRGBP MRPL11 MRPL12 MRPL33 MRPL34 MRPL38 MRPL39 MRPL43 MRPL48 MRPS17 MRPS18A MRPS18C MRPS22 MRPS31 MRPS33 MS4A3 MS4A4A MSH3 MSRA MST1 MTG2 MTHFSD MTMR11 MTOR MUC20 MVB12B MVP MYBBP1A MYH11 MYLIP MYLK MYLK4 MYO15B MYO16 MYOF NAIP NAPA NAT1 NAT14 NCAPD3 NCK2 NDE1 NDUFA2 NDUFA5 NDUFA6 NDUFAB1 NDUFAF6 NDUFS5 NECAB2 NECTIN3 NEDD1 NEDD4L NEK4 NEK8 NEMP2 NEU1 NFAM1 NFIC NFXL1 NIFK NINJ2 NLGN2 NLRP3 NMB NMRAL1 NMT2 NOAZFP NOC4L NOG NOP56 NOS2 NOSIP NPEPPS NPR2 NPRL2 NR1D2 NR1I2 NR6A1 NRF1 NRIP3 NRM NTAQ1 NTN5 NUB1 NUBPL NUCKS1 NUDCD1 NUDCD3 NUDT1 NUDT16L1 NUDT22 NUP160 NUP37 NUP93 NUTM2D NVL NXPH4 OAS3 OASL OBI1 OCM OGDH OGFOD3 OLFML2A OR2B6 OR52K1 ORAI2 ORAI3 ORMDL3 OSBPL10 OSBPL2 OST4 OXER1 P2RX1 P3H3 PAAF1 PABIR1 PALB2 PAPSS1 PARD3 PARD6A PARP4 PARP9 PATZ1 PAXBP1 PCIF1 PCP4L1 PCSK4 PCSK6 PCTP PDE2A PDE3B PDE5A PDGFC PDGFRA PDIA5 PDIK1L PDLIM1 PDP1 PDRG1 PDS5A PDXP PEAR1 PELO PEMT PEX12 PEX7 PFKFB2 PFN2 PGBD1 PHF10 PHF11 PHF2 PHF24 PHGDH PHKG2 PI3 PIGX PIK3C2B PIK3IP1 PIMREG PISD PJA2 PKD1L1 PKP2 PLA2G15 PLCB1 PLCL2 PLCXD2 PLD2 PLD6 PLEKHG2 PLEKHH2 PLEKHM3 PLK2 PLOD2 PLPP2 PM20D1 PNLDC1 PNMA2 POGK POLD1 POLG2 POLR1A POLR1B POLR2E POMC POMGNT1 POR POU2AF1 POU5F1 PPDPF PPFIA3 PPIF PPIL2 PPM1L PPM1M PPP1R13L PPP4R1 PPP6R1 PPP6R2 PPP6R3 PRDM15 PRDX3 PRDX5 PRICKLE1 PRKAB1 PRKAR2B PRKCE PRKD3 PRKRIP1 PROM1 PRPSAP1 PRR16 PRR22 PRRG4 PRRT1 PRSS16 PRUNE2 PSAT1 PSMA5 PSMC2 PSMD5 PSPN PTCRA PTGFR PTGIR PTK2 PTPRF PTPRJ PTPRO PTPRU PUM3 PVRIG PYCR1 QTRT1 QTRT2 RAB11FIP2 RAB25 RAB27A RAB32 RAB34 RAB38 RAB6A RAB7A RABGGTA RABIF RABL2A RACGAP1 RACK1 RAD18 RAD52 RAD54L2 RAPGEFL1 RARG RASSF1 RASSF6 RBBP8 RBM17 RBM19 RBM23 RBM38 RBX1 RCBTB1 RCCD1 RDH5 RECQL5 REEP2 RFC5 RFFL RFLNB RFX2 RFXANK RGMA RGMB RGPD4 RGS14 RGS17 RGS5 RHBDD1 RHOF RILPL1 RIMBP2 RIMKLB RIN1 RIPOR3 RNASE3 RNF111 RNF122 RNF14 RNF157 RNF170 RNF181 RNF185 RNF214 RNF6 RNF7 RNGTT ROBO4 ROGDI RPA3 RPGRIP1 RPIA RPL13A RPL21 RPL5 RPL7 RPL8 RPRD2 RPS23 RPS3A RTCB RTF2 RTN1 RTN2 RXYLT1 SAMD9 SAMM50 SAMSN1 SAP30L SARM1 SATB1 SBF1 SCARB1 SCN4A SCRN1 SCUBE2 SDC4 SDHC SEC14L4 SEC22A SECISBP2 SEL1L SEMA3G SEMA4G SEMA5A SEPSECS SEPTIN11 SERINC1 SERTAD2 SET SF3A2 SFI1 SFN SFTPB SFXN5 SGK1 SGPP1 SH3BGRL2 SH3D19 SH3TC1 SHLD2 SHMT1 SHMT2 SHROOM1 SIGLEC11 SIPA1L1 SKP1 SLBP SLC12A6 SLC16A11 SLC16A3 SLC17A3 SLC1A7 SLC20A1 SLC22A4 SLC22A5 SLC24A3 SLC25A10 SLC25A12 SLC25A19 SLC25A22 SLC25A3 SLC25A37 SLC25A40 SLC26A6 SLC28A3 SLC2A6 SLC33A1 SLC35B2 SLC35F3 SLC35F5 SLC35F6 SLC38A12 SLC38A6 SLC39A3 SLC39A5 SLC39A6 SLC40A1 SLC41A1 SLC44A5 SLC47A1 SLC71A2 SLC7A1 SLC9D1 SLFN12 SLMAP SLPI SLTM SMAD5 SMAD7 SMCR8 SMIM19 SMIM20 SMPD4 SMU1 SND1 SNRPB SNRPD2 SNTG2 SNU13 SNX29 SNX8 SOAT1 SOX4 SPATS2L SPCS1 SPCS2 SPDL1 SPG7 SPIRE2 SPNS1 SPNS2 SPPL2A SPPL2B SPTB SPTBN2 SPTBN5 SPTLC3 SQLE SREBF1 SREK1 SRGAP3 SRPK2 SRRM5 SRSF12 SRSF7 ST6GALNAC2 STAC3 STAG3 STARD10 STARD3NL STAT6 STAU2 STBD1 STEAP3 STING1 STK10 STK11IP STK16 STK24 STK25 STK33 STK38 STOML1 STPG4 STRADA STUB1 STX16 STX3 STXBP3 STXBP4 SUCO SULT1B1 SULT2B1 SUMF2 SUMO1 SUPT5H SUPT6H SURF1 SUSD1 SVBP SVIL SYNJ2BP SYNPO TACC3 TADA1 TADA2B TAF1C TARDBP TARS1 TARS3 TAS2R40 TAS2R5 TBC1D16 TBC1D2B TBCC TBKBP1 TCF4 TCF7 TCL1A TCTA TEAD3 TEC TEF TEKTIP1 TERF2IP TEX261 TEX264 TFCP2L1 TFR2 TGFA THADA THOC3 THOC5 THOP1 THUMPD3 TIAL1 TIGIT TIMM13 TIMM29 TIMM50 TIMM8B TIMP2 TIPIN TIPRL TLCD1 TLE6 TM2D3 TM9SF1 TMBIM4 TMC4 TMCO6 TMED5 TMEM106B TMEM120B TMEM129 TMEM132C TMEM144 TMEM147 TMEM14A TMEM184B TMEM184C TMEM250 TMEM258 TMEM267 TMEM45A TMPO TMPRSS6 TMPRSS9 TMSB10 TNF TNFAIP1 TNFRSF10A TNFRSF10B TNFRSF10C TNFSF12 TNIP2 TNK2 TNNI2 TNRC6A TNS1 TOE1 TOM1L2 TOMM20L TOMM7 TOP3A TOX TOX2 TP53I3 TPD52 TPM4 TPPP TPR TPRG1 TPRN TPT1 TRAF1 TRAF7 TRAPPC2L TREML1 TRIB3 TRIM16 TRIM26 TRIM36 TRIM38 TRIM5 TRIM6 TRMT61B TRPM2 TRPM7 TRPT1 TRRAP TSC22D2 TSEN15 TSFM TSHR TSN TSNARE1 TSPAN15 TSPAN17 TTC13 TTC23 TTC27 TTI1 TTLL3 TUBA1A TUBB2A TWF2 TXK TXN TXNDC15 TXNL1 TXNL4A UBALD2 UBAP2 UBE2E1 UBE2G2 UBE2O UBE2S UBE2T UBIAD1 UBL5 UBR5 UGGT1 UNC5A UQCC1 UQCC5 UQCC6 URB2 UROD USP3 USP39 UTP15 UTP23 UVRAG VARS2 VDR VEGFB VENTX VILL VIM VMAC VN1R1 VPS13D VPS50 VRK3 VSIG10 VWA3A VWA8 WARS2 WDCP WDFY3 WDR18 WDR25 WDR36 WDR5 WDR55 WDR59 WDR5B WFS1 WHRN WIPI1 WLS XCL1 XPNPEP3 XPO1 XPO6 XPOT XRCC2 YIF1B YIPF2 ZC3H11A ZCCHC14 ZDHHC11 ZDHHC13 ZDHHC16 ZDHHC23 ZDHHC3 ZDHHC6 ZDHHC8 ZFHX2 ZFHX3 ZFP36L2 ZFP64 ZFYVE27 ZIK1 ZKSCAN3 ZNF121 ZNF14 ZNF142 ZNF16 ZNF169 ZNF174 ZNF208 ZNF211 ZNF227 ZNF235 ZNF260 ZNF276 ZNF280D ZNF286A ZNF34 ZNF343 ZNF365 ZNF404 ZNF410 ZNF428 ZNF43 ZNF431 ZNF45 ZNF460 ZNF491 ZNF493 ZNF529 ZNF552 ZNF562 ZNF568 ZNF571 ZNF576 ZNF598 ZNF600 ZNF618 ZNF626 ZNF677 ZNF691 ZNF70 ZNF704 ZNF708 ZNF732 ZNF738 ZNF74 ZNF776 ZNF793 ZNF80 ZNF804A ZNF805 ZNF816 ZNF829 ZNF83 ZNF85 ZNF875 ZNF93 ZNRF1 ZSCAN16 ZSCAN22 ZSCAN25 ZSWIM6 ZUP1 ZWILCH

Column: pgen.1007739.s041.xls-Table_S19-Unnamed_2
Genes (1498): A4GALT AAGAB AASDH ABCB8 ABCB9 ABCC2 ABCD2 ABCF2 ABHD10 ABHD12B ABHD13 ABHD8 ABTB1 ACAD8 ACHE ACSM3 ACTB ACTR1B ACYP2 ADA ADAM11 ADAM15 ADAM22 ADAP1 ADCY3 ADCY5 ADGRA2 ADISSP ADM ADRA2A AEBP1 AGER AGK AGO1 AGTPBP1 AGTRAP AHSA1 AIMP1 AK4 AKAP10 AKAP13 AKR1A1 AKR1C1 AKR1C2 ALAS1 ALDH18A1 ALDH1B1 ALDH3A2 ALDH6A1 ALDH8A1 ALG8 ALKBH4 AMDHD2 AMFR AMH ANAPC13 ANGEL1 ANK1 ANKH ANKMY2 ANKRD36 ANKRD42 ANKRD46 ANKRD53 ANKS3 ANKS6 ANO5 ANP32A ANP32E ANXA2 ANXA6 AOAH AP1G2 AP3B2 AP3S2 APBA1 APBB1 APBB2 APC2 APEH APEX1 APH1A APOBEC2 APOBEC3A APRT ARAP1 ARF6 ARFGAP2 ARFIP2 ARHGAP23 ARHGAP26 ARHGAP30 ARHGEF37 ARK2N ARL15 ARL16 ARL6IP4 ARLN ARMC1 ARPC5 ARVCF ASB14 ASB7 ASCC2 ATAD3B ATAT1 ATF7IP2 ATG10 ATG12 ATG2A ATG4B ATIC ATL3 ATOH8 ATP13A2 ATP2A3 ATP5MC3 ATP6V1E2 ATP6V1G2 ATP8B2 ATXN3 AVIL AVPR1A AZI2 B4GALT3 BAALC BACE1 BAG1 BAG2 BAG4 BAHCC1 BCKDK BCL7A BCL9 BIK BIN1 BLOC1S1 BLOC1S2 BLTP3B BMAL2 BMPR1A BNIP3L BNIPL BPHL BPI BPNT2 BRCA1 BRD3 BRSK1 BRSK2 BTBD18 BTLA BTN1A1 BTN2A2 BTNL3 BTNL8 BTNL9 BTRC C14orf93 C17orf107 C19orf25 C1GALT1 C1orf115 C1orf216 C1orf226 C1orf50 C2CD4D C3orf62 C8orf58 CA14 CA6 CAB39 CACHD1 CACNA1C CACUL1 CADM1 CALCRL CALML4 CAMTA1 CAMTA2 CANT1 CAPN12 CAPN14 CAPZB CASP2 CASP4 CASP8 CASP9 CASZ1 CBX2 CBX3 CCDC102A CCDC125 CCDC126 CCDC134 CCDC141 CCDC163 CCDC18 CCDC191 CCDC47 CCDC57 CCDC6 CCDC61 CCDC69 CCNE1 CCNF CCNI2 CCNL1 CCNP CCR2 CCR3 CCR9 CCSAP CCZ1 CD109 CD163 CD163L1 CD22 CD300LF CD3E CD68 CDC42BPG CDC7 CDH13 CDK19 CDKN2D CDKN3 CDON CDRT15 CDS1 CDYL2 CEBPD CECR2 CELF2 CEMP1 CENPB CENPC CENPF CENPW CEP76 CEP78 CES4A CFAP68 CFD CFL1 CGN CHCHD5 CHD5 CHGA CHID1 CHRAC1 CHRM5 CHRNA2 CHRNE CHST12 CHTF18 CIAPIN1 CIB2 CIDEB CIITA CIPC CISH CLEC3B CLEC4D CLEC4F CLEC5A CLN6 CLPB CLSPN CLSTN1 CMTM8 CMYA5 CNDP2 CNGA1 CNN2 CNTD1 CNTNAP1 COA6 COL8A2 COMMD10 COMMD2 COMMD3 COPB1 COPG2 COPS3 COPS6 COPS7A COQ10A COQ3 COQ6 COQ8B CORIN CORT CPEB3 CPLANE1 CPLX2 CPNE7 CPVL CREB1 CREB3 CREB3L3 CRIP2 CRIPT CROCC CRPPA CRYL1 CSF3R CSGALNACT1 CSNK1G2 CSRNP1 CSTA CTF1 CTH CTNNAL1 CTSB CTSD CTSS CUL4A CWF19L1 CXCL3 CXCR1 CYB5B CYB5D2 CYB5R5 CYP21A2 CYP27B1 CYP2R1 CYP4F12 CYTH3 CYTL1 DACT3 DARS2 DBF4B DBH DCHS1 DDHD2 DDOST DDX31 DDX42 DDX5 DDX59 DEDD DENND1A DEPDC5 DES DESI1 DGAT1 DGKA DHDH DHFR2 DHRS1 DHRS11 DHRS13 DHRS7B DISP1 DLG4 DLK1 DLL1 DMKN DMRTC2 DNAAF9 DNAJA1 DNAJC27 DNAJC5 DNASE1L2 DND1 DNPH1 DOCK2 DOCK3 DPM3 DPP9 DPY19L2 DPYD DRAM1 DRC8 DRG1 DTX3 DUS3L DUSP12 DUSP23 DYNC1I1 DYNC1LI1 E2F5 E2F6 EARS2 EBI3 EDEM1 EDN1 EEF2KMT EEPD1 EFCAB12 EHD4 EHF EI24 EID1 EID2 EID2B EIF2A EIF3H EIF4A1 EIF4B EIF4E EIF4E3 ELFN2 ELOVL1 ELOVL3 ELOVL5 ELP1 EMC10 ENHO ENPP3 ENTPD4 EP300 EPB41L4A EPHX4 EPO EPS15L1 EPS8L2 ERAL1 ERCC4 ESD ESF1 ETNK1 ETNK2 EXOC3 EXOC6 EXOC8 EXOSC10 FADS1 FAHD2B FAM133B FAM161B FAM171A1 FAM193A FAM221B FAM222B FAM228A FAM89B FAM90A1 FANCG FARP1 FASLG FASN FBP1 FBXO11 FBXO24 FBXO25 FBXO30 FBXO44 FCER1G FCGR1A FCGR2A FCGR3A FCGR3B FCRLA FDX1 FDX2 FDXACB1 FGFR1 FHDC1 FHIP2A FHOD3 FKBP15 FKBP5 FKRP FMNL2 FMO5 FOXJ1 FOXO3 FOXP1 FRY FSCN3 FTSJ3 FUBP3 FURIN FUT8 FXYD5 FXYD6 FZD1 FZD7 G0S2 GAL3ST4 GALNT11 GALNT2 GBE1 GCC2 GCHFR GCLC GCNT4 GCSAM GDAP1 GDF10 GDF9 GET4 GFI1 GFM2 GFPT2 GGNBP2 GID4 GIT2 GJB6 GLB1 GLB1L GLOD4 GLT8D1 GLYCTK GM2A GMCL1 GMPS GNA15 GNAI3 GNAO1 GNAQ GNB5 GNG8 GNL3 GOLGA4 GOLGA8A GORAB GPBP1L1 GPC1 GPR137 GPR146 GPR161 GPR55 GPR65 GPR85 GPRC5C GRB14 GRK7 GRM2 GSDMA GSDMB GSK3B GSTCD GSTO2 GTF2I GTF3C4 GTPBP3 GYPC GZF1 GZMM H2AX H2BC15 H3C2 HACD2 HARS2 HAVCR1 HAX1 HBG2 HBQ1 HDAC5 HDLBP HERC1 HERC3 HERC4 HERC5 HEXB HIBCH HIC2 HINT1 HIPK1 HIVEP2 HK1 HK2 HLA-C HLA-DQA1 HLF HM13 HMBS HMOX2 HOMER3 HPD HSBP1 HSBP1L1 HSDL1 HSP90B1 HSPB1 HSPB9 HSPD1 HTR3A HTRA3 HVCN1 IARS1 ICAM1 ICAM4 ID1 IDI1 IFI30 IFIT1 IFIT5 IFT140 IGF2BP3 IHO1 IK IKBIP IKBKE IL10RB IL18RAP IL1RN IL31RA IL4 IL40 IL7R INCA1 ING3 INPP1 INTS12 INTS15 IQCH IRAK1BP1 IRAK3 IRF9 ITGA6 ITGB4 ITGB8 ITIH4 ITPR3 ITSN2 JAK1 JKAMP JMJD1C KBTBD8 KCNA6 KCNC3 KCNG2 KCNIP4 KCNK6 KCNN3 KCNN4 KCTD5 KDM1A KDM3A KDM4A KDM4B KHNYN KIAA0586 KIF1C KIF3A KIFC1 KLF2 KLHDC2 KLHDC7A KLHL12 KLHL25 KLHL27 KLHL7 KLK14 KMT5A KNDC1 KPNA1 KRT73 KRT74 KRTAP5-1 LAG3 LAPTM5 LARGE1 LAT LBR LDHD LDLRAD2 LIAT1 LIN52 LIPT2 LIX1 LLGL2 LMBRD2 LMLN LMNA LMTK3 LONP1 LONRF1 LOXL2 LPAR3 LPCAT4 LRCH1 LRP12 LRP6 LRPPRC LRRC2 LRRC37A LRRC56 LRRN1 LRRN3 LSM14B LSM7 LSP1 LTA LTBP3 LTC4S LY6G5C LYPD3 LYRM4 LYRM7 LYRM9 LYSMD1 LYSMD2 LYSMD4 M1AP MAD2L2 MAGI2 MAK MAP1B MAP2K1 MAP3K4 MAP3K9 MAPK9 MAPKAPK2 MAPKAPK3 MARCKS MARCO MARF1 MASP2 MAST3 MAVS MBOAT2 MBP MBTPS1 MC1R MCOLN2 ME1 ME2 MED16 MED17 MED27 MED8 METAP1D METTL1 METTL14 METTL4 METTL6 MFAP3 MFHAS1 MFSD6L MGAT4A MICA MIDEAS MINK1 MKKS MLLT10 MLYCD MMRN2 MOCS2 MORN1 MOSPD3 MPHOSPH10 MPHOSPH6 MPZ MRGBP MRPL11 MRPL12 MRPL33 MRPL34 MRPL38 MRPL39 MRPL43 MRPL48 MRPS17 MRPS18A MRPS18C MRPS21 MRPS22 MRPS31 MRPS33 MS4A3 MS4A4A MSH3 MSRA MST1 MTG2 MTHFSD MTMR11 MTOR MUC20 MUSTN1 MVB12B MVP MYBBP1A MYH11 MYLIP MYLK MYLK4 MYO15B MYO16 MYOF NAIP NAPA NAT1 NAT14 NCAPD3 NCK2 NDE1 NDUFA2 NDUFA5 NDUFA6 NDUFAB1 NDUFAF6 NDUFS5 NECAB2 NECTIN3 NEDD1 NEDD4L NEK4 NEK8 NEMP2 NEU1 NFAM1 NFIC NFXL1 NIFK NINJ2 NLGN2 NLRP3 NMB NMRAL1 NMT2 NOAZFP NOC4L NOG NOP56 NOS2 NOSIP NPEPL1 NPEPPS NPR2 NPRL2 NR1D2 NR1I2 NR6A1 NRF1 NRIP3 NRM NTAQ1 NTN5 NUB1 NUBPL NUCKS1 NUDCD1 NUDCD3 NUDT1 NUDT16L1 NUDT22 NUP160 NUP37 NUP93 NUTM2D NVL NXPH4 OAS3 OASL OBI1 OCM OGDH OGFOD3 OLFML2A OR2B6 OR52K1 ORAI2 ORAI3 ORMDL3 OSBPL10 OSBPL2 OST4 OTUD7B OXER1 P2RX1 P3H3 PAAF1 PABIR1 PALB2 PAPSS1 PARD3 PARD6A PARP4 PARP9 PATZ1 PAXBP1 PCIF1 PCP4L1 PCSK4 PCSK6 PCTP PDE2A PDE3B PDE5A PDGFC PDGFRA PDIA5 PDIK1L PDLIM1 PDP1 PDRG1 PDS5A PDXP PEAR1 PELO PEMT PEX12 PEX7 PFKFB2 PFN2 PGBD1 PHF10 PHF11 PHF2 PHGDH PHKG2 PI3 PIGW PIGX PIK3C2B PIK3IP1 PIMREG PISD PJA2 PKD1L1 PKP2 PLA2G15 PLCB1 PLCL2 PLCXD2 PLD2 PLD6 PLEKHG2 PLEKHH2 PLEKHM3 PLK2 PLOD2 PLPP2 PM20D1 PNLDC1 PNMA2 POGK POLD1 POLG2 POLR1A POLR1B POLR2E POM121C POMC POMGNT1 POR POU2AF1 POU5F1 PPDPF PPFIA3 PPIF PPIL2 PPM1L PPM1M PPP1R13L PPP4R1 PPP6R1 PPP6R2 PPP6R3 PRDM15 PRDX3 PRDX5 PRICKLE1 PRKAB1 PRKAR2B PRKCE PRKD3 PRKRIP1 PROM1 PRPSAP1 PRR16 PRR22 PRRG4 PRRT1 PRSS16 PRUNE2 PSAT1 PSMA5 PSMC2 PSMD5 PSPN PTCRA PTGFR PTGIR PTK2 PTPRF PTPRJ PTPRO PTPRU PUM3 PVRIG PYCR1 QTRT1 QTRT2 RAB11FIP2 RAB25 RAB27A RAB32 RAB34 RAB38 RAB6A RAB7A RABGGTA RABIF RABL2A RACGAP1 RACK1 RAD18 RAD52 RAD54L2 RAPGEFL1 RARG RASSF1 RASSF6 RBBP8 RBM17 RBM19 RBM23 RBM38 RBX1 RCBTB1 RCCD1 RDH5 RECQL5 REEP2 RFC5 RFFL RFLNB RFX2 RFXANK RGMA RGMB RGPD4 RGS14 RGS17 RGS5 RHBDD1 RHOF RILPL1 RIMBP2 RIMKLB RIN1 RIPOR3 RNASE3 RNF111 RNF122 RNF14 RNF157 RNF170 RNF181 RNF185 RNF214 RNF6 RNF7 RNGTT ROBO4 ROGDI RPA3 RPGRIP1 RPIA RPL13A RPL21 RPL5 RPL7 RPL8 RPRD2 RPS23 RPS3A RTCB RTF2 RTN1 RTN2 RXYLT1 SAMD9 SAMM50 SAMSN1 SAP30L SARM1 SATB1 SBF1 SCARB1 SCN4A SCNM1 SCO2 SCRN1 SCUBE2 SDC4 SDHC SEC14L4 SEC22A SECISBP2 SEL1L SEMA3G SEMA4G SEMA5A SEPSECS SERINC1 SERTAD2 SET SF3A2 SFI1 SFN SFTPB SFXN5 SGK1 SGPP1 SH3BGRL2 SH3D19 SH3TC1 SHLD2 SHMT1 SHMT2 SHROOM1 SIGLEC11 SIPA1L1 SKP1 SLBP SLC12A6 SLC16A11 SLC16A3 SLC17A3 SLC1A7 SLC20A1 SLC22A4 SLC22A5 SLC24A3 SLC25A10 SLC25A12 SLC25A19 SLC25A22 SLC25A3 SLC25A37 SLC25A40 SLC26A6 SLC28A3 SLC2A6 SLC33A1 SLC35B2 SLC35F3 SLC35F5 SLC35F6 SLC38A12 SLC38A6 SLC39A3 SLC39A5 SLC39A6 SLC40A1 SLC41A1 SLC44A5 SLC47A1 SLC71A2 SLC7A1 SLC9D1 SLFN12 SLMAP SLPI SLTM SMAD5 SMAD7 SMCR8 SMIM19 SMIM20 SMPD4 SMU1 SND1 SNRPB SNRPD2 SNTG2 SNU13 SNURF SNX29 SNX8 SOAT1 SOX4 SPATS2L SPCS1 SPCS2 SPDL1 SPG7 SPIRE2 SPNS1 SPNS2 SPPL2A SPPL2B SPTB SPTBN2 SPTBN5 SPTLC3 SQLE SREBF1 SREK1 SRGAP3 SRPK2 SRRM5 SRSF12 SRSF7 ST6GALNAC2 STAC3 STAG3 STARD10 STARD3NL STAT6 STAU2 STBD1 STEAP3 STING1 STK10 STK11IP STK16 STK24 STK25 STK33 STK38 STOML1 STPG4 STRADA STUB1 STX16 STX3 STXBP3 STXBP4 SUCO SULT1B1 SULT2B1 SUMF2 SUMO1 SUPT5H SUPT6H SURF1 SUSD1 SVBP SVIL SYNJ2BP SYNPO TACC3 TADA1 TADA2A TADA2B TAF1C TARDBP TARS1 TARS3 TAS2R40 TAS2R5 TBC1D16 TBC1D2B TBCC TBKBP1 TCF4 TCF7 TCL1A TCTA TEAD3 TEC TEF TEKTIP1 TERF2IP TEX261 TEX264 TFCP2L1 TFR2 TGFA THADA THOC3 THOC5 THOP1 THUMPD3 TIAL1 TIGIT TIMM13 TIMM29 TIMM50 TIMM8B TIMP2 TIPIN TIPRL TLCD1 TLE6 TM2D3 TM9SF1 TMBIM4 TMC4 TMCO6 TMED5 TMEM106B TMEM120B TMEM129 TMEM132C TMEM144 TMEM147 TMEM14A TMEM184B TMEM184C TMEM250 TMEM258 TMEM267 TMEM45A TMPO TMPRSS6 TMPRSS9 TMSB10 TNF TNFAIP1 TNFRSF10A TNFRSF10B TNFRSF10C TNFSF12 TNIP2 TNK2 TNNI2 TNRC6A TNS1 TOE1 TOM1L2 TOMM20L TOMM7 TOP3A TOX TOX2 TP53I3 TPD52 TPM4 TPPP TPR TPRG1 TPRN TPT1 TRAF1 TRAF7 TRAPPC2L TREML1 TRIB3 TRIM16 TRIM26 TRIM36 TRIM38 TRIM5 TRIM6 TRMT61B TRPM2 TRPM7 TRPT1 TRRAP TSC22D2 TSEN15 TSFM TSHR TSN TSNARE1 TSPAN15 TSPAN17 TTC13 TTC23 TTC27 TTI1 TTLL3 TUBA1A TUBB2A TWF2 TXK TXN TXNDC15 TXNL1 TXNL4A UBALD2 UBAP2 UBE2E1 UBE2G2 UBE2O UBE2S UBE2T UBIAD1 UBL5 UBR5 UGGT1 UNC5A UQCC1 UQCC5 UQCC6 URB2 UROD USP3 USP39 UTP15 UTP23 UVRAG VARS2 VDR VEGFB VENTX VILL VIM VMAC VN1R1 VPS13D VPS50 VRK3 VSIG10 VWA3A VWA8 WARS2 WDCP WDFY3 WDR18 WDR25 WDR36 WDR5 WDR55 WDR59 WDR5B WFS1 WHRN WIPI1 WLS XCL1 XPNPEP3 XPO1 XPO6 XPOT XRCC2 YIF1B YIPF2 ZC3H11A ZCCHC14 ZDHHC11 ZDHHC13 ZDHHC16 ZDHHC23 ZDHHC3 ZDHHC6 ZDHHC8 ZFHX2 ZFHX3 ZFP36L2 ZFP64 ZFYVE27 ZIK1 ZKSCAN3 ZNF121 ZNF14 ZNF142 ZNF16 ZNF169 ZNF174 ZNF208 ZNF211 ZNF227 ZNF235 ZNF260 ZNF276 ZNF280D ZNF286A ZNF34 ZNF343 ZNF365 ZNF404 ZNF410 ZNF428 ZNF43 ZNF431 ZNF45 ZNF460 ZNF491 ZNF493 ZNF529 ZNF552 ZNF562 ZNF568 ZNF571 ZNF576 ZNF598 ZNF600 ZNF618 ZNF626 ZNF670 ZNF677 ZNF691 ZNF70 ZNF704 ZNF708 ZNF732 ZNF738 ZNF74 ZNF776 ZNF793 ZNF80 ZNF804A ZNF805 ZNF816 ZNF829 ZNF83 ZNF85 ZNF875 ZNF93 ZNHIT3 ZNRF1 ZSCAN16 ZSCAN22 ZSCAN25 ZSWIM6 ZUP1 ZWILCH
